Source: Rummagene, which extracts columns of genes from supplementary tables. Genes are given as human symbols even where the study used another organism, and not in the table's order.

Genes (2279): TGFB3 KDELR1 ALDH1L2 MDFIC NUMBL LSG1 C2orf42 EEF1AKMT2 YJU2B ZNF652 SOX4 ARMH4 ALDH1A3 SUPT20H ZNF26 LRP2BP BET1 AK3 RIOX2 CDK7 PDS5A EIF2AK1 NGEF TTC23 SAT1 EPHB2 SAE1 NABP1 DDX10 FNDC3B TSTD2 DGKH NR2F2 PTPN13 LARP1B QTGAL DCAF13 LIMS1 RUNX1 SETD4 BCO2 NAA25 RIPK1 ATP5MC2 PRICKLE1 AFAP1 CDH3 MED27 DKK3 METAP2 LRIG3 TXLNA CDO1 MEDAG CARS1 INO80 TRA2B ZNF814 FOCAD CEP70 PDIA3 OXNAD1 SLFN11 CATSPERE PAM16 PAXIP1 ZNF236 PPIB OPA3 ST3GAL1 STK39 POLR2J3 ATF1 JAG1 SORCS2 TOP6BL HP1BP3 SEC61A2 PPP3CA TPBG ARF4 ZNF568 NCBP3 SLC43A3 AKR1C1 PHLPP2 PPTC7 NFXL1 METTL2B RWDD3 IARS1 GEMIN5 NFATC1 ATAD2 PCCB B4GALT4 EIF3A GPR180 NPLOC4 CLSTN3 EIF3E SFRP2 PHTF1 TEAD3 PCGF6 PRTG REXO2 CMTM4 STEAP4 IWS1 JMJD1C IP6K2 C2 SNTB2 JAM2 NSD1 KDM6A TAF2 MORF4L1 CCDC91 SNX9 C1R INTS2 VEZT SLC35D4 TRIM66 SGCD PCSK5 TCEA1 SDHAF2 CNOT4 UFSP2 CTNNB1 LARP1 NEURL1B DNAH7 CHCHD6 FAM20C QTRT2 NUP35 RPN1 GNAO1 TSEN15 GFM1 KDM5B AFF3 ABL2 UCHL3 CNOT8 AHCYL2 BBOF1 NRIP1 MTAP XBP1 ANKS1B PRKDC DENND4A DNMT1 IFT140 INPP5B DHX30 GDPD5 NFATC4 INPP1 SLC44A3 KDM2A CCDC6 SLC2A1 GLI2 NRP2 TMEM248 ADCY3 NBPF15 NOC3L TMF1 HUWE1 FMNL2 CLCC1 MBIP PSME4 C1RL OMA1 NOL10 ADAMTSL2 ROR1 NAT10 AAGAB THBS4 SEM1 TRIP12 ZHX1 ADH1C LTBP2 NDUFAF2 DNAJB6 EFNA5 ABI3BP CHST15 TFRC LSM12 MTERF2 MRPS5 CAND1 SYNPO MAP4K4 ZMPSTE24 ZFAND4 SPIN3 CEP83 WDR43 RASAL2 ASAP3 RMDN2 GPHN DMGDH RNF215 BPNT2 NOM1 TENT4A UBR1 CBX5 SPTBN1 GPC6 ZBED5 UBE2L3 TSLIG1 TMTC3 IGFBP6 TAF1B GCLM EMILIN1 ARIH2 PIGL ANGPTL7 CACNB4 GOLGA5 LONRF2 FBXO32 WDR35 RBM14 RBM19 SULF1 STXBP4 MTCL2 PDE7A TENM4 WDR5 ZFP64 YBX3 TANK ISG20L2 EIF4E2 SH3BP4 ENAH KAT2A BIVM BRPF3 SCLT1 UBAP2L GMDS NF1 TENM2 LMLN FAT3 DHX29 EVI2B HILPDA ABTB2 SPON2 KHDRBS1 FYCO1 P3H2 FGD6 PLXDC1 DAZAP1 GOLM2 DCUN1D4 KCNJ16 VOPP1 TMEM68 PML MIER3 FAM3C BCL2L1 GPSM2 TRIQK CA1 NEXMIF WDR19 MBOAT1 ACBD3 CEP78 MAN1A2 CD276 COL1A2 NCK2 NXN PCOLCE TRAF3 ZNF433 CTSO GNG4 ZNF544 CRISPLD2 TMEM120B NPHP1 P4HA2 CSNK2A1 BEND7 DDHD1 AMOTL1 CDC25B WHR1 CCT5 ACO1 RRP1B TPD52 SERPINH1 DHX57 MOCOS ZFYVE27 HTR2B TIAM2 ATAD1 CADPS2 RBP1 DDR2 OLFM4 ASIP ARL13B ST3GAL4 POGLUT1 PIAS1 NHSL1 RAB6A IPO7 LRRIQ1 COG3 NUS1 PPM1G PRDM2 AFF1 PTCHD4 ARL6IP5 INSL6 TTC8 PTGR1 CLDN12 SIRAL2 XPC DNAJC11 TSEN2 CREB3L1 KIF3B SBNO1 CNOT12 DCAF17 NIPA1 BCAP29 COL24A1 SNUPN STEAP2 TSGA10 NACC2 FGFR1 LGALS3BP NADK WARS2 HMBOX1 ECSIT CD164 NUMB KIAA1755 USP46 SLC16A2 CYP20A1 PGS1 GJA1 ZNF717 TSHZ3 SPPL2A ST7 PXK PLAGL1 FAP ABCC4 FAM151B RRP12 ITGA10 COL5A2 RABGGTB ZNF827 EVL TATDN1 GSTA4 URB1 RNGTT TMEM87B NIBAN2 DTWD2 PDCD11 TAF4B ZC3H14 PDE8B SLC30A5 TAF8 NUP42 RANBP10 RANBP17 OLA1 VPS16 UBXN2B RALA HSPA5 PAK3 PTP4A2 PCNX4 CRTC1 SEPTIN6 THADA GASK1A ATXN10 RNF144A HLCS KCMF1 TMEM263 HSCB UPF1 PIBF1 METTL15 GRK5 OTULIN C12orf60 GPD2 TPR GXYLT2 MME OGN DNAJB4 ZNF587 RARS1 RNF24 NGF ZNF808 MTFMT SERPINE2 ZYG11B UGGT1 AFG1L PRIM2 IFT43 ERO1A ANKH TBC1D2B SLC16A7 PRDM5 DZIP1L LYPLA1 RAB28 C1S HS3ST5 KTN1 SRCAP DNAJC10 MDM2 BAZ1A AP3B1 ANAPC7 CGNL1 TMEM200A LRP12 DPYSL3 QSER1 DLG5 TPM4 RRBP1 CISD1 ZC3H15 SUSD6 TAF15 RBM41 SAMD12 PHLDA3 SNRNP40 NBL1 SELENOS TXNRD1 GPR135 HEPH AARS1 DMTF1 ANXA2 ZNF551 GALNT10 COL1A1 MTMR12 GTF2E2 PLEKHA4 FGD1 ADAMTS12 SNAPC1 TRIM44 YWHAG UBXN8 POLR3A AHDC1 ADGRD1 PUS7 STAT6 RASSF8 NALCN SLC25A43 VCAM1 MECP2 GALNT12 SELENOF ERGIC1 PBRM1 MISFA MGA ULK2 MTFR1 SLCO1C1 FBN1 EBF2 GABPB1 LTV1 PRRC1 ADCY2 TNIP1 MECR SDAD1 PRMT7 USO1 ZSWIM5 BCR CNTLN ACAP3 HIF1A KIFAP3 SSBP4 NOL8 CPNE3 RASGEF1B NOD1 INTS9 POMZP3 MAGED1 UBE2V2 NOVA1 LOXL1 FHIT MARS1 SLC9B2 SRM EIF2S2 ANXA6 ZNF121 CD63 DCUN1D5 SFMBT1 CLDN18 AGBL4 EFCAB7 ZNF432 NBAS DDX18 SREK1IP1 SEC61A1 PSMB2 SIL1 ABCA1 PPFIBP1 CTPS1 PARP16 MAPK14 ATR PLGRKT G3BP2 UGDH FAM120A DDX11 SYNCRIP GOLM1 COG2 ERI3 STAU1 PHF20 IL1RAP IRAK1BP1 TANGO6 SUB1 CLMP PHF2 PFKP METAP1 ADAMTSL3 WWOX SULF2 SLC39A14 SPOCK1 MORC4 PHC2 SLC7A6 ECPAS PIM1 UBE2Z SERTAD4 JCAD REEP3 ADAM9 CPQ LXN NCOR2 B3GAT3 FOXD1 SKI PPP6R2 LDHA KANSL3 POFUT3 NR6A1 ZC3HC1 PTER DNAJC24 NAA15 ZSCAN5A DYNC2H1 CALU OTUD6B CSNK1G1 XIAP CD200 MAP3K6 SLC71A2 ARHGEF11 SRP68 TTC39B CUL5 EIF3J TRMT61B ZNF138 KCNT2 CHLSN SMAD6 SSH1 LRRC49 ANXA5 POC5 LOXL2 LURAP1L CRACDL SBNO2 RPGRIP1L USP36 CDK10 COPA TUBGCP4 YWHAE WWTR1 LMAN1 INTS7 SRPK2 ILF3 ST3GAL3 ZFAT IQCB1 DNAH14 KLF12 SPON1 SLC20A1 MIA3 GORASP2 SPAG16 CASK ANKDD1A RTF1 CTBP1 OAF CPSF3 TSLIG2 C1orf159 PEAR1 MAN1C1 HEATR1 CAAP1 DDX52 RBM34 VPS54 SEMA6D CPD PPP2R1A LHPP HIVEP2 PSMD1 UFD1 CBLB NFIA ARFGAP3 HNRNPH1 PEAK1 ZNF146 JAK2 DGKI DDX46 MAPK1IP1L TRIM16 SLC17A5 DNAL1 KDELR2 SPATA6L C7 DACT1 MORF4L2 NOP56 MPZL1 CNOT9 SLC9A7 ARHGEF28 TOM1L1 TOPBP1 SHISA6 CLN6 UCK2 FGD5 PRICKLE2 SMO LRRC75A BAHCC1 PDSS2 POLH ZBTB7C SIMC1 IGFBP4 ANKRD16 C1GALT1 METTL4 NEBL ZEB1 TFE3 NOP58 ZNF566 CCDC57 PHLDB2 ZFAND1 LMTK2 SYNPO2 TBC1D22B IFT38 SESTD1 RBM4 ADAMTS10 SRSF6 RNF217 TMEM135 GCN1 CEP192 DCDC1 OPTN PLSCR1 SPICE1 SLMAP PCBD2 NBN HS6ST1 GAREM1 POLN ACVR1B ZNF133 KIF27 HMG20A PLEKHH2 GBP3 EXOC4 FZD3 RSPH3 EXOC2 KIRREL1 TM2D1 EIF4EBP2 GPC1 ABI2 CDC123 TBX19 GPR173 SKIL DYM CCZ1 UBA1 GCLC CLHC1 ZNF280D EIF4A2 ATXN2 FAM114A1 B4GALT1 VMP1 PRDX6 SRPK1 TNS3 EML2 NR1H3 CYP4F12 EMG1 VEGFA GNPDA2 SRSF3 BHMT2 ATF7 VCAN GSK3B COL6A3 EIF4G3 GTPBP4 TDG NEO1 TRAM1 BMPR1B NFIC IBTK TIPRL LPAR1 TTC28 PXN TLK1 BBS7 ZNF3 OSMR SOCS5 NFATC2 SPATA7 C3orf52 IQCE SQOR DDX42 SMAD3 ANO6 CHIC1 DHX35 PDLIM7 OCLN PKDCC MAST2 MTOR GTF2I CSNK1G3 TMEM67 RAD18 MED13 CLPB UTP4 CCDC122 SURF4 DOCK5 FBXW11 HERPUD1 TTC27 SCAF4 ASIC2 ADAMTSL1 ENPEP FOXO3 ZDBF2 ZNF891 IGF2R CDH11 YWHAQ ZC3H7B KLHL29 TASP1 GOSR1 USP25 RBMX ZNF718 PCDHGC5 XXYLT1 AP3S1 CCDC178 ATP9A PMM2 CAPRIN1 SH3PXD2B GPATCH2 NGFR RUFY3 PUM1 ROBO1 MVP MED4 TXNDC15 GFPT1 HIGD1A STN1 LRRK1 ZDHHC9 TMEM167A DKK2 CCT6A FNDC1 IMMT EXT2 TRIT1 DOCK9 ARID1B SERPING1 SH2D4A CCDC125 CSMD3 TIMM17A ITPKC KDM5C ANPEP LGR4 SFRP4 ZNF148 ZNF609 PCBP3 GRID1 MOXD1 ELP6 STK38 ODF2 MAPKAPK2 DHX37 CAMKMT CCPG1 LARS2 DNAJC15 DCTN6 RIPOR1 CAMSAP1 APOL3 ACTR3 IQCK ENO4 RALGAPA1 TTC4 FZD1 ADAMTS2 HRH1 CFB PLEKHA2 RAB11FIP3 SPAG7 KLHDC4 ZNRF3 PRR5L KCNG3 TFB1M PEX26 BORCS7 ADAMTS3 TIMP1 LRP6 NOPCHAP1 KIAA0825 BLMH PKP4 PUM3 ANO10 PCBP2 OSBPL8 MUC1 MAP9 MTHFD1L SFXN5 NPM1 ANAPC10 RNF19B CEP112 NRP1 CELF1 CTNNBL1 KLHDC10 ATL2 FIBIN TMA16 TCAIM ZNF10 UBE2Q2 BMPR2 MRPS27 KLF5 ZC3H11A CCS DNMBP ARMC9 SPART FGGY KIAA1671 YTHDF2 NONO MAN2A1 MAML2 CLDN20 SYNGAP1 LRRN2 STXBP3 DDX1 SUGT1 VPS36 ZNF195 SLC30A7 KLF7 SHC1 N4BP2 ETV4 SLC7A14 UBE2G2 THOC5 MSH3 PRRX1 DZIP1 ARHGAP28 ARFGEF1 BACE2 IFT54 TMEM14B ALG13 HNRNPLL CNOT6 SPTY2D1 CA13 MTPAP MRPL42 CPT1A TNFRSF1A FOXK1 STAT3 SPRED2 DHRSX RBBP8 SNED1 COPB1 SREK1 PPA1 ZNF429 ZMIZ1 MTHFD2L DYNC2LI1 KHDC1 ATP6V0A1 FKBP9 ADH5 CTTN PALMD ATP2B4 EEF1E1 MEOX2 DLGAP1 SDHD EFHC1 PCCA MLH1 TUBGCP5 HNRNPF CHD4 GNG12 NUAK1 SPRY4 TNFRSF10B CMPK1 C5 TRIM62 NOTCH2 ITPA GART OTUD4 SPEN STK33 ELOVL6 NAPG YAP1 SPIDR RXYLT1 BTRC LEF1 BACE1 PMS1 CLEC16A ENO1 KCTD1 ILRUN KPNA3 GAB1 ANKDD1B BCL3 TRAPPC9 PDSS1 STRBP FOSL2 CAPS2 OSBPL10 SLC33A1 RAPH1 TUBE1 POLR3B IMPA1 XPO4 TOP1 KLF13 PAWR NOCT PABPC1 CLOCK UBR5 SAR1A PSD3 CHSY1 DNAJC21 ERGIC3 CCDC148 KLHL42 RGL1 GNL3 MAPK9 TMTC1 B3GNT2 MDN1 HSPA4L ZC3H12B ZNF618 TEAD4 TXNDC11 RNF168 ZMAT3 HFM1 ZFYVE9 RARS2 DIAPH2 SRGAP1 UBE2K ANKLE2 DNAJC3 UIMC1 DDX59 PLCL2 SIRAL1 DAPK2 ZBTB46 SLC6A6 BRMS1L XRN2 SFT2D2 PTPRF DNAAF5 RALGAPB ITGA9 ANKRD17 KLRG2 SLK TIAL1 ANXA7 RELB PLOD2 FZD6 CCN4 RAI14 HACD3 AVIL FAM227A TIMM23 PCED1A PARP9 IFT20 CBX1 GSR C2CD3 ARL5A HPRT1 TBK1 PPHLN1 ZNF605 SMAD9 PRKAR1A ECRG4 PHF14 DMWD SIPA1L3 CKAP5 SYAP1 SCARF2 EWSR1 PKM PREP TMX4 RHBDD1 EDDM13 KATNIP KIAA0753 NAE1 HEATR3 TCF4 UFM1 TENT5A TMED8 SAMD3 SPRY2 HELLS ZC4H2 UBE2E2 TARS1 DSE COPZ1 FBXO10 ZNF587B SLC25A32 SRPX2 SMG6 ZNF562 TRANK1 KCTD20 WAC GTF3C1 IGFBP7 POLR1A ZDHHC1 CLDN11 KIF7 SZRD1 IPPK MRC2 ABCF1 SCFD2 ARHGAP42 HIC1 HHAT HOMER1 STX2 XPOT OSTM1 MTRR ATP11C ACLY COL6A1 RUNX1T1 ATP13A2 TRAFD1 STRAP ANTXR1 XPO5 IDE ELMOD2 POLD3 COL8A1 AHI1 LTBP1 FANCC CDC50A POC1B PDPN PLD1 NTN1 MRTFA RABGAP1L ABCB8 TOR1AIP2 USP40 SHLD2 LCA5 MB21D2 CAMK1D AZI2 C6orf89 MRPS25 COX10 PRG4 EXTL2 MAPK10 ZNF346 VPS37A PDIA5 ZNF875 MIPOL1 HSPA4 PRKCI ASXL3 MTA1 BBS1 MNAT1 DCN PRKAR2A SFXN1 NBPF14 SLC25A21 EFL1 UROS NAP1L1 YARS1 PRKAA1 DDX19A STK3 KCNK1 RASSF5 RCC1L ZBTB1 MIDEAS ATXN2L UBE2D2 VPS13D STRN3 CCDC32 ZNF793 PEX14 MTMR2 NINL GBF1 CRY1 NAA11 SUMF2 LAPTM4A NOS1 FARSB NEK4 MEIS3 MTA3 RAB11FIP5 TRAPPC8 AKAP11 HIVEP1 GIGYF2 ACSF3 ULK4 USP9X SPAST CDK8 DPH1 EVC2 FAM120C TSR1 SEC24A ST3GAL2 RAB22A TFG SOCS7 TIGAR ZNF785 AGPAT4 PITPNB CCDC30 NARS2 PANK3 TRIP10 IFT57 EXOG TSPAN3 SGPL1 KLHL2 KDSR TKT ZNF423 TASOR2 FARS2 NAMPT PSMD12 UBTD2 MRPS9 CSRNP2 A4GALT CCND3 BDH2 TRAPPC13 LAPTM4B EIF2A COL4A1 DNAAF11 IQCH FOXP2 ARRDC3 SORBS1 AFDN POSTN MARCHF5 SMARCAD1 PIP5K1A RIN2 SMIM8 TNFSF13B NOS1AP UBE2E1 WRN LARS1 NCBP2 IFT74 DNAAF4 NSRP1 MSN CABLES1 KIAA1217 RABL3 LDLRAD3 SREBF1 RNF207 TCF12 PIGN ISM1 EBPL RILPL1 FSD1L ZDHHC14 PTPRA RBFOX2 C5orf15 NARF EIF4G1 ARMC8 THSD7B SLC1A1 BHLHE41 AGAP6 FLCN NPRL3 BGN IFT88 IL6ST SPSB1 SAMD4A DCAF1 MOK PTCH1 RGP1 PROSER1 AKAP13 HM13 TMEM161B OXCT1 ZSCAN31 TACC2 RNF121 EIF2B3 BTF3L4 IKBIP ZNF595 WBP1L SMARCD1 KPNA6 RAB23 ADAMTS9 SOBP TAOK3 GNL3L FAM227B SAXO6 SLC10A7 DUT TUSC3 CEP164 ZNF248 TRAM2 HOOK2 LRRC69 EIF3L SMAP1 ERCC8 THBS2 TMEM39A TMOD1 RPLP0 MYO19 HHIP CLDN1 TNPO2 CNOT10 RNASEH1 RNF38 CCT2 RBM45 DAP3 STXBP6 EEF1AKMT1 STMP1 P4HB SLC13A4 CYB5A ABHD5 TGFB2 DNAJA3 FAT1 HSPD1 POR CHD1L CCAR1 ALKBH8 AFF4 BBS4 SNX5 CCDC47 ADCY7 TBC1D19 IFI16 BRD3 CENPO CEP89 MGAT5 SMAD5 LTBP3 TMED3 KATNBL1 ABO TCF20 BLTP3B GOLGA3 ITGA11 ADAM19 KATNAL2 ATF4 PPP2R5E UQCC1 JAM3 GLCE MARCHF3 SNX4 WRNIP1 SKIC8 FBH1 SPG21 CA3 FLVCR2 RFX2 RCOR1 WNT9A VPS41 ZBTB25 BZW1 GOLT1B CLCN5 ABL1 GUCY1B1 GLI1 OVCH1 ARL17B TRIB2 MIA2 CMTM8 ELP1 TUBG2 SLC37A3 THEM4 SPTLC3 PPFIA2 SFMBT2 ABCE1 SLC7A6OS COL11A1 SRFBP1 ZNF841 LRP1 CLINT1 SLC30A9 ATIC TM9SF4 GCFC2 VAV2 PHLDB1 PDGFRA CEP135 SLC38A10 IKZF2 PHYHD1 SYCP2L SLC71A1 ZDHHC21 PTPA TWIST1 CHORDC1 KLRD1 CALR ARCN1 RAI1 STING1 NUP85 SRBD1 ARID5B RCC2 ZDHHC15 CSTPP1 FAS RBBP4 CDK14 SGMS2 OLFML2B RAD50 EXTL3 ANKRD10 ASXL1 DHX32 HIPK1 GOLPH3L SF3A3 USP22 ACTN1 WDR6 RSRC1 MICALL1 APOL2 ZMYM4 CTBS UBE3C NHS PLXNA4 DHX34 EXD2 GCNA PARVA GRIP1 SLC26A2 TGFBRAP1 DDX47 NECTIN2 GKAP1 WDR27 CPLANE1 KIAA1958 RBM6 SULT1A1 NDUFB9 OSTC KDM1A GDAP1 HECTD4 SLC12A2 VTI1A SLC7A1 MTERF4 KIAA0586 EGFLAM ZCCHC24 CTHRC1 IL18 PPP1R37 COL16A1 FAM222B TMEM33 POU6F2 SVEP1 SLC25A37 ODF2L TRIM13 TNC MRPL32 PVR CFAP91 RAB27A CFDP1 COLEC12 TRIM22 POM121 RUVBL1 OGT ANKS6 TRMT11 NCKAP5L PTBP3 SCARA3 COL6A2 EIF4E ELP3 ZC3H7A ALG8 NF2 MIPEP RYK SLC25A12 MAPRE3 BACH1 MGP SLC13A3 B4GALT5 ECHDC1 PLA2G12A SEH1L SEMA3C DDX5 AVEN SP1 SPIN1 EPDR1 RPN2 NHSL2 ALPK1 AZIN2 LEPR C1orf21 MCUB AP4E1 ZNHIT6 CREB3L2 NISCH PHYKPL NUP93 ABTB3 PAK4 RPAP2 PRORP FN1 SINHCAF MICOS10 WDR36 TUBB6 TP63 PSMA5 RAP1B BCCIP CEP43 WDR7 ACAD11 POLR3E CLIP1 SERPINF1 ZNF586 RABEPK AGPAT3 ZFP30 TFPI SEC23B RARRES1 ANXA11 SH2B1 NAB1 MPRIP AREL1 ZHX2 C3 IQSEC2 SPATS2 CFAP44 TRPM7 HECW1 CHRDL1 NR2F1 IFT80 CD99L2 CRLS1 FUT8 FSTL1 TAF1D DERL1 SYNJ2 SMARCE1 COG6 PXDN ADAM32 HDLBP GOLIM4 SS18 DTWD1 AP3S2 ATL3 ACACA MEIS1 HDAC8 TBCK TP53BP1 SNX25 SNRNP35 THBS1 PLCXD3 BTG3 CMSS1 FBXW8 DDX21 JADE3 PALM ZNF407 FOXC1 MAP3K13 PRKD3 COPS7B ZNF782 PGM3 CUX1 TBC1D16 PGAP1 CEP290 THBS3 APPL1 SSPN MTUS1 ARK2N PRRX2 EPB41L4A NME7 CLASP1 SHISA5 MYO5B DHX9 GNAL TSHZ2 ATG2B ERI1 SHQ1 THRAP3 TCTN3 RFT1 CACNA1D BNC2 FARP1 TXLNG G2E3 ZC3H4 BCAT1 HOXC6 COLQ RABL2B DRC2 CHCHD3 FBLN1 ZNF84 PCDH19 CAPZB RNF145 ZNF37A NFYB COPB2 FAM124A INTS6 AOPEP CHIC2 SENP1 PRKCE YLPM1 ZNRF1 ZNF280C CHD2 FBXO22 LRRC41 NNMT BMP1 AUTS2 AP3D1 DDX50 ADAM17 DDB2 PITPNA MYEF2 CHD3 FAM20B CRPPA AMBRA1 CCDC7 RFX8 PCMTD2 THOC2 LSM6 TBC1D10A CCND2 NOTCH2NLA AGMO SH3RF3 PDGFRL GRIK1 ACVR1 FHL2 RAB2A SHOC1 EFNB1 ABLIM2 WDR25 MMP14 MATCAP1 PDE7B VWA8 ZNF91 RNLS PWP1 TECPR2 UGP2 SMARCB1 PHLDA1 LMAN2L IPO5 SMARCA1 SHOX2 ALDH18A1 EIPR1 CFI ZFPM2 GUF1 UQCC2 MOSMO HNRNPAB PTGIR LANCL2 ISLR FGF7 LARP4 VDAC1 MAD1L1 MAST4 STT3B XKR6 SDC2 ZFP91 NLGN1 PAPLN DCLK1 APBB2 PKP2 LPIN3 LPGAT1 SVIL PLEKHA6 MAP2K4 ENTPD5 METTL8 CD109 ZNF362 TRIM26 GLG1 ZNF493 USP14 PACRGL CCL2 ENOX1 LYRM4 ADAMTS6 POM121C HSD11B1 PLA2R1 MCC C8orf76 HELB USP28 SCMH1 TGIF1 COQ8B ADH4 SON NDFIP2 CTSC USP54 VWDE ATP10A PTBP1 ZNF678 ANAPC5 ENPP1 CCT3 PARD3 GABPB2 FAM110B PUDP RIC3 ADGRA3 WASF3 TTC33 PPME1 TBC1D4 KCTD9 HORMAD1 AGL ETF1 SND1 NDUFAF5 ALG5 MATN2 FKBP10 SPRED1 SMARCA4 EPHA3 TIA1 RBMS1 TTLL5 CTNNA2 IRS1 NUDCD3 NBPF26 SACM1L PPP2CB IFT56 STAM2 TSPAN11 FBLIM1 NAPB ETFA SEC23IP NPAS2 PROSER2 GAB2 DENND5A RNFT1 TMEM65 EIF4A1 CYTH3 LPCAT3 UBA5 ARL6 KLF10 CABIN1 ZFAND3 RDH10 SLX4IP PDE1A ZFX ANKRD26 DIO2 L3MBTL3 ELP2 LYPLAL1 TBL1XR1 PKNOX1 EML4 HIRA SMC5 CWC27 TADA2A DEPP1 OSBPL1A TLE5 CSNK1D ITGB5 KRABD5 USP31 MAP3K5 RRP15 NTN4 PCNT P4HA3 NDC1 SPACA6 FMO2 TBC1D8B UBAP1 CEP57L1 NADSYN1 GARS1 IFT81 SLC39A9 EPB41L2 AK2 SMCHD1 CHUK DRC8 RARB NID2 CHD9 ADAMTS14 TCTN1 HNRNPA1 DHRS3 UBE2R2 CFH TMX3 NCOA7 RUNX2 KLHL22 ZNF532 TFDP1 P4HA1 TSLIG3A ZCCHC7 DHX8 METAP1D BICC1 PHF21A KAT6B ATP2A2 FXN UBXN4 CLTCL1 ZNF737 STYXL1 CAPN2 FAM168B ANKRD52 FBXO17 ZFHX4 ZNF529 CSF1 APTX DGCR8 ZBTB24 DOK5 LDAH MRPL3 INHBA PAIP1 BICD2 UBE2O XPNPEP3 CXCL14 MBD5 LIMA1 BDKRB2 CDIN1 ROR2 ST7L PTPN9 APOD PABPC4 SPTLC2 PDZD8 MYH10 BEGAIN SNX19 ARFGAP1 TTLL11 BRD4 DDX31 YTHDC2 CCDC80 NUP98 ARHGEF2 FGL1 STX8 SUCLA2 ELOVL5 COL3A1 PSMD14 HARS1 SLC9C1 DROSHA RFWD3 ZNF783 SPATS2L WLS SEC63 FHIP2A HGF NUCB2 CCDC138 STON1 NSD2 CS VPS35L PNPT1 PCMTD1 FBXO36 SLC35D1 DLG1 PSPC1 SF3B3 INTS8 RASGRF2 EXT1 EEIG2 STMN3 LUZP1 PRDM15 MTSS1 RFTN1 PYGO1 AATF H6PD ERCC6L2 TBX15 UGGT2 HSP90B1 GOLGA8B ASCC3 HNRNPR FRMD4B MTMR9 ZNF692 SEC31A GLT8D2 AKIRIN1 AP1M1 TLE2 NBPF9 LUC7L SCFD1 ADCK1 KCNQ5 TMEM44 KANSL1 NOL3 MFAP5 EPB41L5 BBX BOC CFAP69 ATAD2B MAGI3 TNPO1 ETV5 NCKAP1 ITGBL1 SEC24D CTSK HES1 SMARCC1 TCERG1 PWWP3A CBFB ZNF680 COPG1 PDXK ZNF354C CCDC14 OMD CHFR CYP1B1 VSTM4 PITPNM2 MTG2 PLAC9 PTGIS CCDC192 EDEM3 TGFBI ZNF83 AGO2 SRPX WASF1 XPNPEP1 ZNF43 TBC1D32 PPARGC1A KLF9 JTB SEC23A POLR2H PCM1 SLC35B3 FAM193A GLMN GATAD2B WNT5B FBXL17 DYNLT2B SEC16B RBMS3 FHIP2B FAM177A1 DLD MLH3 POLR1C PRMT3 NFE2L2 LUM MINDY4 EPC2 YAF2 CTCF ZNF124 BHLHE40 RHOQ NNT PITRM1 UGCG ARMCX5-GPRASP2 RGMA TBC1D23 MEIS2 HDGFL3 DCHS2 MICAL2 NHSL3 ACSL3 ZCWPW2 TULP4 FAM20A MACF1 EHMT1 ABCC1 USP10 PABPN1 TRPA1 SEC14L2 RCL1 FLNB NOP14 ZNF713 TRIM37 HEG1 FBXO38 SLC35H1 USP42 RHBDL2 BBS9 BAG2 ZNF410 DCAKD ZNF682 CALML4 RPF2 PARP4 DARS1
Column: 41467_2025_62964_MOESM5_ESM.xlsx-periC3-gene

Genes (1710): CYP4V2 GOLIM4 CTTN SRPX2 TFPI NFATC4 ZNF26 CYP27A1 SKI TRIM56 DIAPH2 TOR1AIP1 LRRC49 CILK1 PXDN MINDY4 ABCA10 MPDZ SLC35B3 ATP6V1C1 PGR BTD ZNF266 CELF2 PHF3 AGPS IRAK3 RHOQ HEXB MIPOL1 PLS3 PI16 ZMPSTE24 ACADVL RRAGB ABI3BP ARHGAP21 BOC EWSR1 SEC61A1 LMO3 ERCC1 DYM LRIG3 OXNAD1 SLFN11 MDN1 JUN HNMT ENTPD4 TAOK3 PRDM4 LRRK2 ITGB1BP1 MPZL1 FBN1 PPP1R12B SIPA1L1 DMXL2 RIPK1 SLC2A13 HEATR5A CCS SLC38A2 SLC40A1 NBPF11 SLC25A17 SRSF3 SLC2A10 WDR75 NHSL1 TRPM7 CNOT4 SREK1 IFRD1 MORC4 GFPT1 CRAMP1 SPON1 SOBP ATAD2B ARHGAP12 ANKFN1 PSMD11 CHRDL1 DHRS3 MMP24OS GALNT15 BRD1 SHC3 FERRY3 PAM CREBZF TAF1B ZNF224 CACNB4 SIK2 TFG DOK5 CSAD VPS54 COL12A1 RBBP6 ESR1 SBF2 PRSS23 ITGA9 ARF4 HECTD4 ANKAR CDR2 MAP1B ST3GAL1 CEP95 PTCH2 FAS CRPPA ADAMTSL2 PTBP1 PRKDC PLCL2 FOSB DYNC1I1 CHIC2 SLC37A3 IQCH UBXN4 IL4R TIAL1 TSPAN11 PMM2 LPAR1 ZMAT3 THRB IL16 IGFBP6 STXBP1 JAZF1 SPICE1 STXBP6 SRGAP1 PPP2R1B TXNRD1 ATP6V1B2 KIAA0753 POU6F1 PAGR1 SPPL2B C3 TRERF1 SPG7 HECW2 SLC9B2 P4HA1 STK32B DDI2 PKDCC STAG3 CTSL SMARCA2 NPLOC4 ZNF827 PTPRQ GRK5 CTSK CBR3 FGFR1 SLC2A3 ITPKC ATG7 GOLT1B MED13L WASHC3 PCSK5 ADK DENND2B NCKAP5L MEGF6 ST3GAL2 ZNHIT6 DCP1A UST SESTD1 HMCN2 MAVS PRR5 RUFY3 NBPF15 CLSTN2 DLG5 NPHP3 ZFY COQ4 ACKR3 RGMA PCOLCE2 SYNE3 NIT2 MIA2 TASOR2 CRLS1 EZH1 NR2C1 TPP2 CD44 CRISPLD2 ADAMTSL4 STAM2 ATOSA FHIP2A STMP1 PDK3 SEC24A CREB5 SLC22A15 DDB2 HOXC6 PKD1 PRRG1 CRMP1 COP1 HIBADH BCL6 CSF1 SH3D19 ZBTB16 RNF217 NNMT ARHGAP1 CEP126 CLASP1 TENM1 TRPC1 PHLPP2 CALU C1RL LHFPL2 ROR2 TATDN1 HDAC4 TRAF3 SELENOF SLC36A4 MFAP5 LYPLAL1 PTGIR BMP5 CEP83 ABL2 GOLGA5 SDC2 FKBP9 SHOC2 TMEM91 PTPRG VMP1 AMT ASPN SYNE1 ANXA2 SSH1 AR RPS27L VPS36 ACOX3 SEC24C BCO2 PIR ANGPT1 LARP1 THBS2 TCF7L2 SPOCK1 COL24A1 ARHGEF11 UBTD2 RAD50 FAM20C EVC GLUL CRTC1 ATG14 UBR5 NDFIP2 PLPP1 ABCA9 SLC16A7 CACNB2 COL11A1 NCEH1 BHMT2 TTC39C TK2 ZEB1 KCNIP1 SRSF6 PGM3 POFUT3 CDC27 PHYKPL MAGI3 MLH1 NF2 WASF1 KRIT1 USP36 YTHDC2 COL5A1 APOD CUEDC1 SYMPK SDK1 STK17B FAXDC2 ARL10 SLC7A6OS XAF1 ERCC3 UGP2 COL1A1 PRMT7 SLC66A3 CTNS TANK ASPH ABCC4 SCARA3 INPPL1 ENO1 GRIA1 AMPH RIC1 SEMA3C TC2N RRBP1 ZDHHC14 CRY1 IL13RA1 PLXDC2 DYNC2LI1 AREL1 PDS5A MXRA7 ANPEP PKIG COL5A2 ARHGAP32 AGO2 SH3RF3 RNF114 PLEKHA5 ANKRD36B RFX2 UBXN7 BCL2L14 LMCD1 DPYSL3 AMOTL2 CYP4B1 CRCP NAPB NOL9 NOX4 ANGPTL2 RUSC2 CCDC39 ITGB5 WDR35 EGR1 GOPC UBN1 ADAMTSL3 PILRB GK5 CTDSP2 SCAI ATF1 GSTA4 MXRA8 EXOSC10 SFRP1 LTBP2 SLC39A9 LUM PITPNB GLT8D1 PPFIA1 C1QTNF7 CAB39L IFT54 AZI2 MIPEP ACBD3 SELENOO OSMR SLC25A3 GLUD1 NAA50 TBCK FBXL7 MTMR1 HDAC7 PEAK1 TTC7A EEF1AKMT2 OMD PLEKHA6 CDK5RAP3 TUBGCP5 NBPF26 ADCY9 RAB8B NEXN CCDC6 TSPAN4 EXT1 ARRDC3 MACF1 RABEPK BRD2 CAT MAMDC2 LMF1 ANKMY2 SLC13A4 SMS MICAL1 LPIN2 CCDC32 SNX21 DRAM1 MYOF SUMF2 PCOLCE SLC5A3 EPS8 FOXO3 PLXNC1 TRIM2 TRAP1 DNAH14 CCDC80 COL16A1 CYTH3 MAFK ELAPOR2 DENND4C ANKLE2 LRP1 CYBRD1 CCN2 CRTAP PALM ZDHHC7 ITSN1 IFI16 SLC38A10 TNS2 HMGCLL1 NNT SPECC1L TMEM67 ADAM9 CDH11 METTL8 RNF24 SLC25A12 SAR1A GOLGA4 LAMB2 ZHX2 UBN2 SEC22B WDR43 THSD4 LAPTM4B EPG5 MON2 GLI2 EPHB2 CCN1 SLC15A4 SGPL1 TAF2 NFE2L2 COL3A1 RAP1B XXYLT1 HPS3 LUC7L LRP4 PDE10A CYB5A ZC3H11A PPL GARNL3 HLF CPE GABPB2 HIVEP1 ATP6V0E1 N4BP2 REDIC1 OSBPL8 DENND1B SCARF2 HNRNPH1 CTBP1 NCOA7 SLC35E2B KCNT2 SF3B1 STX18 SRPX NFIA PRTG LASP1 SMIM7 HSD11B1 TRAF3IP2 KANSL3 CCDC82 SVEP1 CAST WASF3 ADH1B SFRP4 TXNDC15 EXT2 KIF3A MYO9A THRAP3 WDR27 PLAC9 LARP4 DTWD1 PRELP ZFP36L2 SEC16A GALNT10 CHD2 PHTF1 HM13 ZNF84 GREB1 DVL3 MIER1 CCDC92 RARS2 PXK USO1 SPSB1 TYW1B VCAN ATL3 LAPTM4A C1orf21 CRY2 ZNF451 OGN RNF19A B3GLCT SPART SNTB2 CHSY3 PRR16 PRKD1 SLC4A7 MTCH2 TRIP11 APAF1 MAP3K8 GUCY1A2 ZFAND5 COL15A1 UBE2K PSTPIP2 TTC28 SZT2 ATG2B C1GALT1 DDX55 PLPP3 WWC2 EIF3B AEBP2 DNMBP ZNF483 TGFBR3 FBXO17 GGT5 SMARCE1 POLR3C KHNYN ANAPC7 IWS1 IFT140 MGST1 CD34 LAMA2 BCLAF1 HIVEP2 MAN1C1 SLC60A2 IL33 CD55 EMP1 TSC1 ABCC9 SPATA7 ZNF516 RNF146 MMP2 PNPLA7 NF1 ARCN1 ZNF680 NINL STK38 TJP2 MARK4 TSLIG1 RBPJ DDX42 MIS18BP1 GHR ZBTB7C STX5 ABCF1 SEC31B CNTN4 BSDC1 NFKB1 COPB1 CEP89 RFX8 TYW3 NFIX DAZAP1 ADAM17 RPS6KB1 GPC3 PDGFRL UBE2G2 ABCA5 TULP3 RINT1 JMJD1C ASAP3 HP1BP3 BASP1 AP4E1 ATP8B4 ZNF346 MGP SCFD2 ZFPM2 WDR19 TMF1 ENO4 TMEM260 NRP1 TMEM138 COG3 ANXA4 EFNA5 PDE7A SEC24D FAM13A ZFP36 STAC OPHN1 SAFB2 PAPSS2 MAP2K5 LDHA CLASRP HNRNPLL CHD3 GNA14 RIPOR3 PDGFRA EIF4E2 FTO SLC10A7 RTN4 PLEKHM1 DBN1 GDPD5 DZIP1L HOXC4 NBPF14 MAN2C1 XYLT1 ACKR4 DENND5A DLG2 CCDC125 ELOVL6 SLC43A3 TMEM120B TRAPPC11 TGFBI ANKRD26 SAMD4B UBL3 SGCD ELF1 CNIH3 CADPS2 DDAH1 ZNF430 SIMC1 GTF2IRD2 DDX59 SLC25A13 FAM114A1 SH3PXD2B CFD SPPL2A ANXA1 LHFPL6 PRKAA1 SLC41A2 INPP5B NPIPA1 TMED5 CAPN2 TWIST2 ARID5B GNG12 TBC1D23 ISM1 LRRN3 PCMTD1 NEK11 PRKAR1A TCP11L2 LDB2 FAM76A ADAMTS17 STAM GGA3 CLIP1 ARHGAP18 UACA RBM25 ATP8B2 YLPM1 GORASP2 GABBR1 CDV3 ZNF664 STAT2 COL6A1 LTBP4 TTC33 CAPS2 SOCS5 TAX1BP1 EBF3 PLEKHH2 NISCH NECTIN3 SEC63 VGLL3 VEGFB ARNT BCL2L13 DAB2 PSME4 NUP153 SOS2 PTGIS ZC3H7A ZNF841 CD47 TMTC3 SULF1 MEIS2 CREBBP SHC2 SACS ANAPC4 STAT3 FBXO42 LRP6 ACSL1 LSP1 SMC5 SDHA MFN1 CDK14 TBC1D16 RANBP9 BAZ1A PARD3 VPS4B SNX29 EED LMNA YPEL2 CTIF DCAF6 CCBE1 TP53BP1 RAB1A ST3GAL5 GPAT4 CLK4 MFGE8 ROBO1 IFT81 ERCC6 PLXDC1 ZNF783 CCDC144A MICOS10 EPN2 ECPAS FSTL1 RABGEF1 NCKAP5 EGFR VAMP4 FRRS1 CYP4Z1 LPCAT3 PLA2R1 VPS37A MAMLD1 TNPO2 DRAM2 ADAMTS3 CLCC1 LIMA1 CD99 FZD4 RAB23 SHTN1 PRRT2 MARCHF3 S100A4 STK3 EVC2 STIM1 SMG6 USP49 IDE SSPN MAN1A1 GOLM1 OTUD7A PLD3 MRC2 NFKBIZ TSHZ2 DCUN1D3 KDM5B XPNPEP1 NAV2 ZFHX4 RCL1 PER1 WASL PMS1 SGSM2 CYP4X1 PLOD2 IFT80 MAP7D3 NBL1 TIMP1 STX2 SERPING1 NCOA2 AKR1C1 PPP3CA NAT10 DIPK1A CCDC3 NUMA1 FANCM DNMT1 CDC5L CTHRC1 STXBP5 UAP1 SLIT3 SPOP MTOR SLC35D1 PLXNA4 PCBP3 RNF144A COG7 SLC25A43 APPL2 CCDC66 FSTL3 DLST RUNX1 SEPTIN11 ANK2 NFIC PKD2 FZD6 MID1 FBRSL1 ADAMTS10 BLVRB ZFYVE9 KRABD5 MYADM COL14A1 LRRC41 DOT1L CNOT8 SSBP4 SMAD3 EIF4EBP2 ANKS3 GALNT11 EIF4G1 ADH5 SERINC3 GCC2 NPEPL1 SDCCAG8 G2E3 IGF1 NUPR1 ABL1 IGFBP7 ACVR2A ASCC2 SMIM14 SDHD NOTCH2NLC ZCWPW2 PWWP3A CHST12 FNBP4 FOXK1 KIAA0930 INTS6 TXNRD2 TCF12 SLC25A37 RHOBTB3 D2HGDH SLC35H1 MKNK1 ECM2 TOP3A NOL10 NHS TTC7B PCF11 USP48 ERRFI1 HGF PRRX1 TP53I3 VPS13D TENT5A SNRPA1 ARHGEF3 OSBPL2 IGF2 ZBTB25 SYTL4 TMEM263 IPMK DDR2 ULK1 TENT4A PLSCR1 ELP3 SMAD6 MANBA MUC20 ABLIM1 ADAMTS2 TTC23 RHOBTB1 FYN ZNF605 C8orf34 ADD3 SFRP2 KLHL7 OGT RAB30 PTPN21 STXBP3 PRICKLE2 ZFP64 ANAPC5 FST MAP3K20 ZNF385B IL1R1 DNAH9 ABCC1 KCTD10 DOCK11 SPAG1 XYLB ALKBH3 FUS RTN3 ACVR1 MAPK14 MYCBP2 FAT4 ZNF519 URB1 STON2 NAV3 PID1 NAV1 TBC1D19 GLG1 ATP11A GFM1 IQCN GSE1 NIPAL2 KCTD20 SHOX2 ADGRL2 PTGFR RBMS1 PCDH18 JUNB PYHIN1 NFYB CDC14B PDPR NFAT5 CFAP44 CDC40 ENPP1 STK24 DPYSL2 PDE4DIP BMERB1 DHX57 MYOC WIPF2 ESF1 TBK1 EDEM3 KREMEN1 C1S CARHSP1 CACNA1D ZNF566 TTC27 DDHD2 MCC ZFC3H1 DDX3Y CEP164 SAV1 EIF2B3 TASP1 CACNA1C CLINT1 LEPR DMTF1 ZNF423 AEBP1 SLC17A5 CDKL1 ZNF264 GASK1A ANKRD6 COL6A3 KLHL22 OCRL TRAM2 PIAS1 TMX3 CCDC102B FAM117B TTC14 ASXL1 KDM4B PRDM2 EML1 ARHGAP6 GOLGA3 PDZD8 AOX1 TRAM1 SGCZ EEA1 CEP120 NPAS2 PARP4 FIP1L1 MAP2K6 MGA SS18 GOLGA8A BBS4 PSD3 GOSR2 PTGDR PTBP2 GALM KITLG ELN SLC25A32 FNDC3B FAM20A ADGRA3 HGS MBNL3 CPQ USP9Y SEC31A ATG13 MTA3 BMP1 EFCAB7 ZMIZ1 PRICKLE1 FYRD1 DESI2 FBLN5 TRIOBP FBH1 TMEM43 SOAT1 MORF4L2 ARL5A RALGPS2 NHSL2 LACTB FLYWCH1 AP3S2 REV3L GLT8D2 KIFAP3 KCNMB1 CPXM2 COPG1 MLH3 KDM3A UBR4 OSBPL10 PHLDB1 C6orf89 TBC1D4 GBF1 C12orf75 XG LRP11 DNM1 PNISR AFF3 TIPARP RBSN CACHD1 MILR1 PCMTD2 BNC2 GPR107 NIN FHOD3 EPDR1 SMARCA1 DIAPH1 NDUFAF5 ADAM32 PTPRS WARS2 SDAD1 ANTXR1 KATNAL1 RASSF2 CXCL14 STK39 HEATR1 SLC13A3 SPTBN1 NSMAF DUS1L IFI44L ZNF75D P4HB ADGRD1 SH3BP5 CCNL1 TMEM243 RB1CC1 TLK1 SENP2 RFTN1 DSE SIRAL2 USP53 MIGA1 KDM5D BICC1 ZNF765 GPNMB CLIC6 CDIN1 PDGFRB AGL MRPS6 PROCR COPB2 TGFB2 CYP1B1 FGF10 VPS53 FLCN ZNF106 EYA2 BCLAF3 MITF NQO2 TGFBR1 ERCC5 NAMPT ACOX1 RORA ARHGAP44 SNCAIP MAD1L1 NINJ2 OSBPL1A NCOA1 TMEM65 COX15 BAG2 PLAGL1 EPHX1 GNAL ROBO3 TM2D1 GFPT2 NDUFS4 PER2 MRTFA ANGPTL1 EOGT KDM7A THBS3 GSN RAB28 ZSCAN5A SNX2 BBS7 FOXP2 ETF1 HDLBP NADK2 WASHC4 NOL8 ZNF83 CENPP TXLNG SLCO3A1 TSHZ1 ADCY3 LURAP1L SMURF2 RNF115 SERPINF1 TPR ITGBL1 SLC25A46 CDADC1 COLEC12 B4GALT1 NEGR1 PRKCE TPRG1 CYRIA TTC3 EBF1 DENND1A GREB1L SLC9A9 IREB2 CDON KIF13A ABCA1 RIOK3 ZNF432 FKBP5 TRAK2 SMOC2 RAB22A BMPR1A KAZN PTK2B FBXW4 CLMP TTC8 C19orf12 UBAP1 SCFD1 AXL ACAD11 CXCL12 LRRK1 ZNF133 TYK2 GABARAPL1 POLR1A CTPS2 PXN NCOR2 GLI3 GPR135 FAT1 PIP4P2 ECHDC2 CLEC3B ANXA5 MICU2 MRNIP TOPBP1 JDP2 PREX2 NUDT5 RBMS3 PXDC1 ADAM22 NDFIP1 SRSF11 PKM SPTAN1 LMAN1 CFDP1 TMEM220 CCDC57 CARMIL1 GTF3C1 ZCCHC7 MNAT1 CUL4A C7 DERA TNPO1 SLC38A6 AHCYL1 JUND PDZRN4 FARP1 HEG1 ACADL PRKAG2 MTFR1 UBE4A ABTB2 TNXB IARS1 ATXN10 RSRC1 ZHX3 PBX1 FHL2 RADIL NT5E PPFIA2 EPS15L1 SKIL NT5DC3 SETBP1 ZNF280D CDK12 FBLN2 CSTPP1 EPHA3 ENOSF1 ZNF521 EDRF1 RNF168 TRANK1 ZNF146 RARS1 ADCY2 ALDH1L2 CCDC14 THBS4 FAM227B RNASEH2B AGTR1 PPIL2 MOK CP GNA12 ABCA6 KCND2 SLC44A1 FAM184A ZC3HAV1 PPP3CB ZBED5 ANTXR2 IFT52 YBX3 FNIP1 ST7 SAMD4A RCC1L IER2 ARMC9 SCP2 REXO2 FAM111A GOLGB1 CNOT12 SLC1A7 PIP5K1A ANXA6 STEAP2 PAK3 SHLD2 CIZ1 MCUB ANO6 TRIM22 JAK1 EEIG2 MAST2 ELL2 TMCO4 MCEE ZNF493 TRIP10 RMDN2 UBE2E2 PLD1 REX1BD CALD1 TIMM23B TTC39B ALDH2 SLC35A3 AUTS2 TNFAIP2 LTBP3 DMGDH TMT1A EXOG IFT172 FBLN1 GPATCH2 IPO5 PRRC1 KIZ NLRP1 SFXN1 HEXD MDM2 PRDM5 TMEM135 H6PD PBX3 DCN PTPRD FLRT2 KAT6B RARRES1 NT5C3A BDH2 FAAP20 SLX4IP ACAP3 HACL1 DEPTOR ACOT9 NOPCHAP1 RASSF8 ZNF704 ACVR1B ADAM33 PARD3B DDX21 IGFBP4 MBNL1 KLF13 SLC19A2 TTLL11 VIT AACS BBS5 TSHR CALCOCO1 NUMBL VPS35L GLMN SLC7A6 PCED1A ZNF25 HYCC1 RASA3 C1R TACC1 C1orf52 IGF2R NUP85 SMARCD2 BBS9 ANKRD11 CAMK1D CA5B SH3YL1 ZNF438 NID2 PTGR1 RAD51B HMCN1 GOLGA2 ADAMTSL1 CAPN1 MEOX2 EEF2K DOCK1 YARS1 ZNF10 AP3S1 SFT2D2 MEDAG KIF27 EIF2AK3 ABI1 ADGRA2 TENM4 EFHC1 PODN WBP1L AKAP13 MYO1D REEP3 CEP57L1 ARHGAP20 PLSCR4 CGNL1 RECK MEIS1 YWHAQ KLHDC1 BLTP3B MCL1 TTLL3 EFEMP1 OMA1 FHL1 STAT6 SHPK OLFML2B CNKSR2 TLN2 GNL1 DZIP1 TBC1D12 IFT122 AP2A1 PTP4A2 ANXA11 GSTM2 CFAP69 GLI1 SLC36A1 EVL ME1 COL1A2 DRC8 SPATS2 ALDH1A1 ELL CCNL2 TET2 ABCA8 DDHD1 CDC42BPA CEP162 FAM3C CACNA2D1 BMPER MSR1 SETD7 SARS1 DCAF5 DHRS7B MX2 NLGN4Y MYO5B APBB1IP LSS GTF2IRD2B DECR1 NFIB DYNC2H1 AHI1 CFH EMILIN2 EPB41L3 TNFRSF1A SEC16B TCEA1 NABP1 TSC22D2 HPSE2 TRIM38 APH1B ROBO2 CMPK1 TNRC6A USP7 KDSR UGDH COPA DOP1A SPON2 TAFA2 NAALAD2 ICA1L RIN2 CAPN3 ABCC2 KCND3 LSM6 GANC CADPS FGF7 TPGS2 SQSTM1 CUTC HSD17B11 DYNC1H1 GOLPH3 SPEF2 NARF VPS39 SCMH1 TBL1XR1 FAP GEM TRMT11 SCARA5 AHDC1 CBLB ERICH1 THADA AGMO CLK1 SLC1A3 SATB2 FRA10AC1 PLEKHG1 DKK2 CRYL1 COL6A2 ZNF655 ANKRD28 LONRF3 PLEKHM2 CD276 PCNX2 EPB41L2 YAF2 ITGA11 GGA2 MINDY3 TFDP2 RUNX1T1 HIGD1A IFT43 ATP6V1H NOVA1 PURA MVP TBX15 FBXW8 FKBP10 FGF14 F3 ADGRG2 GLRX AMMECR1 DCLK1 FOS SCPEP1 TPST1 ACCS KDELR2 ANKRD36C POR FOCAD NOTCH2 SNX9 SPATS2L NAA38 TBC1D2B UGGT2 CCN5 CSNK1G1 USP33 CHD9
Column: 41467_2025_62964_MOESM5_ESM.xlsx-epiC-gene

Paper: PMC12375038 (part 4 of 17)
